Paper: PMC12752121
Gene lists read by software from the paper's tables and supplementary files (Rummagene). Names were converted to human gene symbols, whatever the organism studied; row order is not kept.

Column: DataSheet1.pdf-0-ENSG00000065518; DataSheet1.pdf-0-NDUFB4
Genes (34): CDCA4, CDK6, COQ8A, DDIT3, DOCK7, DSTYK, EEF2, EIF3D, EIF4A3, ENOPH1, FOS, FOSB, H3-3A, HES1, IFIH1, IFIT1, IRGQ, KIF14, LRATD2, MYL12B, NID1, NUCLEOLIN, PITRM1, PPP1R18, PYGM, RGS2, SCAF8, SLC41A1, SQLE, TFPI2, TOP2A, USP1, ZFYVE9, ZNF17

Column: DataSheet1.pdf-1-ENSG00000277610; DataSheet1.pdf-1-RNVU1-4
Genes (45): AEBP2, AP2S1, ATG4C, BAHD1, C12orf57, CEP131, CREB3, EPRS1, FBXL3, FBXO11, FRMD8, GCH1, HELZ2, HIVEP2, IFI35, IFIT3, IRF1, LDAF1, MAP3K6, MNT, MRPL34, MYH9, NUCB1, NUDT1, OASL, PRDM11, PRPF19, REX1BD, RFXANK, RMDN3, RNF11, RNF19A, RPL18, RPLP1, RPUSD1, SMYD5, SNX6, SP110, STXBP1, SUCLA2, TMEM109, TNFAIP3, TTYH3, WDR89, ZW10

Column: DataSheet1.pdf-2-ENSG00000142910
Genes (35): ALDOA, ATF3, ATMIN, DDOST, EID1, EIF3C, FIS1, H4C8, HPRT1, IFNL3, ING1, IRF7, IRF9, KLF11, LAMP1, MAFF, MAP3K11, NACC1, NCOA4, NDUFAF3, PARP14, PIGA, PSMC2, RAD9A, RNF20, RPL15, RPLP2, RUSC2, SLC16A1, SSR2, STMN3, TPBG, TSKU, UBXN1, USP43

Column: DataSheet1.pdf-2-TINAGL1
Genes (36): ALDOA, ATF3, ATMIN, DDOST, EID1, EIF3C, FIS1, H4C8, HPRT1, IFNL3, ING1, IRF7, IRF9, KLF11, LAMP1, MAFF, MAP3K11, NACC1, NCOA4, NDUFAF3, PARP14, PIGA, PSMC2, RAD9A, RNF20, RPL15, RPLP2, RUSC2, SLC16A1, SSR2, STMN3, TPBG, TSKU, UBXN1, USP43, XK

Column: DataSheet2.pdf-0-ENSG00000006831; DataSheet2.pdf-0-ADIPOR2
Genes (40): AMMECR1L, ARF1, ASIC1, BBS9, BLTP3A, CACTIN, CBFB, CCDC88A, CDIP1, CENPA, CHTF18, CIAO3, COL6A2, DPYSL3, FHOD1, GABARAPL2, GIT1, GNL3L, GPRC5A, GSDMD, HIP1R, IFT27, ITGAV, KRI1, LPP, MRPS35, MTPN, NECAB3, NEK6, PLXNA2, POLR1G, PPT1, PYGB, RNF11, SCRN1, TRMT2A, TSPO, TWSG1, YEATS4, ZCCHC14

Column: DataSheet2.pdf-1-ENSG00000148180; DataSheet2.pdf-1-GSN
Genes (39): ACTR6, ALDH16A1, CBX6, CFAP119, CLCN5, DPF1, FHIP2B, FOXN2, HPRT1, LASP1, MAFG, MAML1, MATCAP1, MOB1B, MTCL2, MYO1C, NRDC, NUCKS1, PTPRJ, RAB7A, RCC2, RCN1, REL, REV3L, RPS6KB2, RUMY3, SEC61A1, SLC25A5, SLC29A2, SLU7, SPTBN2, STARD7, STMN3, SURF4, TACC3, TAP2, TERT, WNT7B, ZNF460

Column: DataSheet2.pdf-2-ENSG00000099219
Genes (45): AKAP1, APLP1, BCAT2, CAPZA1, COLGALT1, COX7B, E2F8, EIF3E, EP300, FAM20B, FXR2, GINS2, GSR, HECTD3, HROB, HSDL2, INO80, KIF20A, LGALSL, MTX2, NME4, PBLD, PEDS1-UBE2V1, PFDN1, PHC1, PIGU, PLEKHG3, POFUT1, PRDM4, RAB18, RAB3GAP2, SH3BP5, STXBP3, TANC1, TBP, TLE5, TRAF7, TRAK2, TRAP1, TTPAL, TUBD1, UBR4, VASP, VWA8, ZNF549

Column: DataSheet2.pdf-3-ENSG00000131747; DataSheet2.pdf-3-TOP2A
Genes (45): ACTR1A, AHCTF1, ANKRD36, ANKRD40, AP3B1, ARL8A, BMP2K, CCT6A, CCZ1B, CERS2, CHCHD6, CMIP, CNOT11, DYNC1LI2, DYNLT1, EGFR, EIF2D, ERAL1, HDGF, HERC3, HILPDA, HMGA2, IFNGR2, ITM2C, KHDC4, MSI2, MVB12A, NCBP1, NPEPPS, PDE3B, PFKL, RAB28, RHOC, SF3B4, SHQ1, SKIC8, STOM, TAF1, TIMM17A, TLN1, TMEFF2, TNS3, TWF1, YWHAQ, ZCCHC7

Column: DataSheet2.pdf-4-ENSG00000160408
Genes (34): AHCYL1, ARL6IP1, ARPC2, ATG16L2, BANF1, BLOC1S5, CGAS, CHML, EIF4EBP1, JMJD8, MAGI2, MAK16, MRPL23, NDUFA6, NEMP1, PHB1, PRKRA, RHNO1, RPSA, SKIC3, SLC35A4, SMAD3, SP2, SPACA6, STAT5B, STT3B, TBCA, TMEM184B, TRIM46, TYMS, UGP2, ULK1, WDR46, ZNF74
